Paper: PMC8410045 (part 3 of 3)
Gene lists read by software from the paper's tables and supplementary files (Rummagene). Names were converted to human gene symbols, whatever the organism studied; row order is not kept.

Column: jciinsight-6-146356-s235.xlsx-CRC111Normal-Unnamed_6
Caption: Supplemental table 2
Genes (717): A1BG, ABCA1, ABHD17C, ABHD4, ACACA, ACACB, ACAP2, ACLY, ACO1, ACOX3, ACSL5, ACTR10, ACTR2, ACTR8, ACY1, ADA2, ADI1, ADSS2, AFDN, AHCYL1, AHCYL2, AHNAK, AHSA1, AKAP1, AKAP11, AKTIP, ALG12, ALG5, ALG9, ALYREF, AMOTL1, AMOTL2, ANK2, ANK3, ANPEP, AOC1, AOC3, AP2S1, AP3D1, AP3M1, AP5Z1, APBB1IP, ARAP1, ARHGAP1, ARHGAP18, ARHGAP35, ARHGAP5, ARHGEF1, ARHGEF12, ARHGEF18, ARIH1, ARL4A, ARPC3, ASAP1, ASAP2, ASH1L, ATG5, ATOH1, ATP1B1, ATP1B2, ATP1B3, ATP2B4, ATP6V0D1, ATP6V1A, ATPAF1, AZIN1, B3GNT6, BAIAP2, BAIAP2L1, BAIAP2L2, BAK1, BAZ1B, BBS4, BCAS2, BICD2, BLTP1, BRAP, BSDC1, BTBD10, BTN3A3, BTNL8, BUB3, BZW1, BZW2, C11orf96, C15orf40, C19orf53, C4A, CAB39, CACYBP, CAMTA2, CAPN1, CAPN5, CAPRIN1, CASZ1, CAV1, CAVIN1, CCDC14, CCDC59, CCND2, CCND3, CCNE1, CD302, CD53, CDC37, CDC50A, CDCA7L, CDH1, CEBPZ, CELF1, CEP15, CEP85, CEP85L, CEP89, CEPT1, CERT1, CES3, CHGA, CHMP2A, CHN2, CIZ1, CKB, CLCA1, CLCC1, CLCN2, CLPTM1, CLTC, CLUH, CMIP, CNOT1, COG1, COL14A1, COL6A2, COMMD8, COMT, COPA, COPS4, COX4I1, CPLANE1, CPSF7, CPT1A, CPVL, CRAMP1, CRNKL1, CRYBG1, CRYL1, CSE1L, CSNK1A1, CSNK1E, CSNK2A1, CUL1, CYB561, CYB5R1, CYB5R3, CYBA, CYP20A1, CYP3A4, CYP3A5, CYP51A1, DCAF13, DDB1, DDX24, DDX39B, DDX47, DENND3, DES, DHDDS, DHX29, DHX8, DHX9, DLG1, DLG2, DLG3, DLG5, DNAAF5, DNAJC16, DNM2, DNTTIP1, DOCK1, DOCK2, DOCK8, DPT, DPY19L1, DPY19L4, DPYD, DSG2, DST, DYRK1A, DYRK2, ECPAS, EEA1, EEF1G, EEF2, EHD2, EHD4, EIF2AK2, EIF2D, EIF2S1, EIF3B, EIF3I, EIF3L, ELAC2, ELOVL1, ELOVL5, ELP1, EMC2, EMC3, ENSA, ENTPD8, EPAS1, EPPK1, EPS8L1, ERBB3, ERG, ESYT2, ETS2, EXOC2, EXOC4, EXOC6, EXOC6B, F13A1, FABP1, FAM120B, FAM91A1, FAR2, FAT2, FAU, FBXO31, FBXO6, FDFT1, FDPS, FKBP4, FLII, FLT1, FN3K, FN3KRP, FNBP1, FNIP2, FNTA, FOLH1, FOXJ1, FOXL1, FOXN3, FRMD6, FTSJ3, FUT3, G3BP2, GABARAPL2, GALNT2, GAR1, GBA2, GBGT1, GBP4, GDA, GGT5, GGT6, GIPC1, GMPR, GNA11, GNA14, GNA15, GNAI2, GNL3L, GNPAT, GPAT4, GPHRA, GPR39, GPT, GRAP, GTF2A2, GTF2F1, GTF3C4, GTPBP10, GUCY1A1, GUCY1B1, H6PD, HDAC1, HDAC2, HERC3, HERPUD1, HEXA, HHLA2, HLA-A, HLA-B, HLA-DOB, HMGCR, HNMT, HNRNPL, HPS3, HS2ST1, HSD17B11, HSD17B4, HSDL1, HSP90AA1, HSPB1, HYCC2, IFIH1, IFT122, INO80C, INTS14, IPMK, IPO7, IQGAP1, IQGAP2, IQGAP3, ISG20, ITGA6, ITGB4, ITM2A, ITM2C, ITPKC, ITPR3, IVNS1ABP, JAK1, JAK2, KANK1, KANK2, KBTBD6, KCTD3, KDELR2, KDELR3, KDM2A, KIF13B, KLC1, KLC4, KLHDC3, KLHL11, KLHL20, KLHL24, KLHL26, KLHL27, KLHL5, KPNA6, KRT18, KTN1, LAMA3, LAMB3, LAMC1, LARP4, LCMT1, LGALS4, LLGL2, LMAN1, LMNA, LRIG3, LRRC42, LY9, LYPLAL1, MAGED2, MAGEF1, MAGT1, MAN2B2, MAOA, MAP3K6, MAPK3, MARF1, MARK2, MAST3, MBNL1, MCC, MCF2L, MED18, MED20, MGME1, MGST1, MIER1, MINK1, MKLN1, MLPH, MMP11, MMP2, MOB1A, MOB3A, MOCOS, MPHOSPH10, MPRIP, MROH1, MRPL43, MRPS33, MSH3, MT-CO3, MTCH1, MTCL2, MTMR1, MTMR6, MTREX, MTX1, MUC5B, MYH9, MYL6, MYL9, MYLIP, MYO18A, MYO1A, MYO1B, MYO1C, MYO1D, MYO1E, MYO5A, MYO9B, MYORG, NANS, NAPA, NBAS, NBPF1, NCEH1, NCOA7, NDUFA12, NDUFB3, NDUFC2, NDUFS4, NDUFS5, NECAP1, NEMF, NET1, NFE2L1, NFKBIA, NIBAN1, NKG7, NOL9, NRDC, NSA2, NSUN3, NSUN4, NTPCR, NUDT12, NUDT22, NUP107, NUP42, NUP85, NUP98, OPA1, ORC2, ORC5, OSBPL11, OSBPL2, P3H4, PACSIN2, PAIP1, PARD3B, PARP12, PBK, PCYOX1, PDCD6, PDE5A, PDGFRB, PDZK1IP1, PEA15, PEX5, PGM5, PI4KA, PIAS1, PIAS3, PICK1, PIGR, PIGT, PIK3C2A, PIK3R4, PIP5K1B, PITHD1, PITPNA, PKHD1L1, PLCG2, PLEC, PLEKHA2, PLK2, PLOD2, PLOD3, PLXNA3, PLXNB2, PLXND1, PMPCA, PNP, PODN, POGZ, POLR2A, POLR2B, POLR2C, PPL, PPP1CC, PPP1R21, PPP1R36, PPP2R5C, PPP4C, PPP4R3B, PPP5C, PRKDC, PRPF8, PRPS2, PRR5L, PRRC2C, PSEN1, PSMA5, PSMD6, PSMD8, PSME1, PSMF1, PTK7, PTPA, PTPN23, R3HCC1L, RAD50, RALGAPA2, RAPGEF6, RARS1, RBBP7, RBL2, RBMX, RCN1, RENBP, RFX2, RHOBTB1, RHPN2, RIOK1, RIOK3, RIT1, RMC1, RNASEH2C, RPIA, RPL13, RPL15, RPL17, RPL27, RPL3, RPL36, RPL5, RPL7, RPN2, RPP21, RPS11, RPS17, RPS2, RPS26, RPS29, RPS6KA3, RRAGC, RRN3, RSU1, RWDD3, S100A16, S100A8, SACK1H, SAMD4B, SAMD9, SATB2, SBF2, SCCPDH, SCNN1A, SCNN1B, SDAD1, SDS, SEC24D, SEC61A1, SEL1L3, SELENBP1, SF3A3, SF3B1, SF3B3, SF3B5, SF3B6, SH3BP1, SHQ1, SIN3A, SLC17A5, SLC23A2, SLC25A3, SLC26A3, SLC26A6, SLC30A6, SLC35H1, SMARCA5, SMARCB1, SMC4, SMC5, SMPDL3A, SNRNP200, SNRNP40, SNRPD3, SNX1, SNX4, SP140L, SPATC1L, SPCS1, SPCS2, SPTLC1, SPTLC2, SREBF2, SRP68, SRSF10, SSR4, STARD13, STAT2, STAT3, STAT6, STK24, STOM, SUGT1, SUN2, SUPT5H, SURF4, SVIL, SYF2, SYK, SYNCRIP, SYNE2, SYNPO, SYNPO2, SYNRG, TBK1, TBXAS1, TCF12, TCF21, TDG, TDRD7, TENT2, TENT5C, TEP1, TES, TFIP11, TGFB3, TGS1, THOC2, TIA1, TIPARP, TM9SF4, TMBIM6, TMC4, TMEM141, TMEM209, TNFAIP2, TNFSF10, TNS2, TOB1, TOMM70, TOP6BL, TP53, TRABD, TRAM1, TRANK1, TRAPPC2B, TRIM24, TRIM25, TRIP10, TRPC4AP, TRPM4, TRRAP, TSC2, TSEN34, TSLIG3B, TSPAN1, TTC17, TTL, TUBB4B, TUBB6, TUSC3, TUT4, TUT7, TXNDC16, U2AF2, UBA7, UBE2N, UBE3A, UBP1, UBR2, UBR7, UBXN6, UGCG, UNC119B, UNC13D, USP32, USP34, USP48, USP7, USP8, UTP20, UTP25, VAC14, VIM, VIP, VPS13C, VPS26A, VPS37A, VPS37B, VPS39, VPS41, VPS4B, VPS53, WBP2, WDR18, WDR35, WDR36, XDH, XRCC5, YES1, YME1L1, YTHDC1, YTHDF2, YY1AP1, ZBED6, ZBTB11, ZC2HC1A, ZFYVE16, ZMYM2, ZMYM4, ZMYND11, ZNF12, ZNF195, ZNF254, ZNF32, ZNF486, ZNF506, ZNF675, ZNF681, ZNF710, ZNF724, ZNF91, ZNF92

Column: jciinsight-6-146356-s235.xlsx-CRC111Tumor-Unnamed_6
Caption: Supplemental table 2
Genes (770): A2M, AATF, ABCA1, ABCC3, ABCF3, ABHD4, ABLIM2, ACACB, ACAP2, ACOX3, ACSL5, ACTR10, ACY1, ADA2, ADGRF5, ADSS2, AHCTF1, AHCYL1, AHCYL2, AHI1, AHNAK, AHNAK2, AHSA1, AKAP1, ALG12, ALG5, ALG9, ALMS1, AMOTL1, AMOTL2, ANGPTL2, ANK3, ANKRD22, AOX1, AP2B1, AP2S1, AP3D1, AP3M2, AP5Z1, APBB1IP, APOBEC3B, APOBEC3C, APOE, APOL2, ARAP1, ARHGAP1, ARHGAP18, ARHGAP24, ARHGAP29, ARHGAP35, ARHGAP5, ARHGEF1, ARHGEF12, ARHGEF18, ARIH1, ARL4A, ARL4C, ARMC9, ASAP2, ASH1L, ASPM, ASTN2, ATAD2, ATAD2B, ATG5, ATM, ATP1B2, ATP2B4, ATP6V0A1, ATP6V0D1, ATP6V1A, ATXN2L, AZIN1, BAIAP2, BAIAP2L1, BAX, BAZ1B, BBS4, BCAR3, BIRC6, BLTP1, BMS1, BNIP3, BRAP, BRIX1, BRWD1, BSDC1, BTBD10, BUB3, BZW1, BZW2, C10orf88, C11orf96, C1D, C4A, CAB39, CACYBP, CAMTA2, CAPN1, CAPRIN1, CASZ1, CAVIN1, CCAR1, CCDC14, CCDC59, CCND1, CCND2, CCND3, CCNE1, CCNE2, CD38, CD53, CDC37L1, CDC42BPB, CDK5RAP1, CDK5RAP3, CELF1, CENPF, CEP192, CEP250, CEP85, CEP89, CEPT1, CERT1, CFLAR, CHMP2A, CHORDC1, CIZ1, CLPB, CLPTM1, CLTC, CNOT1, COASY, COG1, COL12A1, COL14A1, COMT, COPB2, COPS2, COX4I1, CPLANE1, CPSF7, CPT1A, CPVL, CRNKL1, CRY2, CRYBG1, CSE1L, CSNK1A1, CSNK1E, CSNK2A1, CSNK2A2, CTDSP1, CTDSPL2, CUL1, CUL9, CWF19L1, CXCL13, CYB5R1, CYB5R3, CYBA, CYFIP1, CYP1B1, CYP51A1, DCAF13, DCLRE1A, DCLRE1B, DDX1, DDX21, DDX24, DDX39B, DDX42, DDX47, DDX50, DEFA3, DEGS1, DENND4B, DHX29, DHX9, DICER1, DLG3, DLG5, DLGAP5, DNAAF5, DNAJC10, DNM2, DNTTIP1, DOCK1, DOCK2, DOCK4, DOCK5, DOCK7, DPP7, DPP9, DPT, DPY19L1, DPY19L4, DSG2, DST, DUSP6, DYNC1H1, ECD, ECI2, EDEM1, EEA1, EEF1AKMT2, EEF2, EHD2, EHD4, EHMT2, EIF2AK1, EIF2AK2, EIF2D, EIF2S1, EIF3A, EIF3I, EIF3K, EIF3L, ELAC2, ELOVL1, ELOVL5, EMC2, EMC3, EPAS1, ERBB3, ERCC5, ETNK1, EWSR1, EXOC2, EXOC6B, EXT2, F13A1, F2, FAM120B, FAM168A, FAM168B, FAM91A1, FAT2, FAU, FBXO31, FBXO6, FBXW11, FDFT1, FDPS, FGA, FGD2, FKBP15, FKBP4, FLII, FLNB, FLOT1, FMNL3, FN3K, FNBP1, FNIP1, FOXJ1, FOXL1, FOXN3, FRMD6, FSCN1, FZD6, G3BP2, GABARAPL2, GALNT2, GAR1, GBA2, GBGT1, GBP3, GBP4, GFM1, GGT5, GIPC1, GMPPA, GMPR2, GNA15, GNAI2, GNAQ, GNL3L, GNPAT, GOLGB1, GPAT4, GPR39, GRAP, GRB2, GTF2A2, GTF2F1, GTF3C3, GUCY1A1, GUCY1B1, GXYLT2, GZF1, H3-3A, HAPLN3, HDAC1, HECTD2, HELZ, HERC3, HIKESHI, HIPK2, HJURP, HLA-DMA, HLA-DOB, HLTF, HMGCR, HMOX2, HNMT, HNRNPA1, HNRNPH1, HNRNPK, HNRNPL, HNRNPR, HNRNPUL2, HPF1, HPS3, HS2ST1, HS3ST3B1, HSDL1, HSP90AA1, IDO1, IFIH1, IFIT3, IFNG, IL10RA, IL18, IL32, INTS9, IPMK, IPO7, IQCB1, IQGAP1, IQGAP2, IRAK2, IREB2, ISG20, ITGAV, ITGB4, ITM2C, ITPKC, ITSN2, IVNS1ABP, JAK1, JAK2, JMJD1C, KANK2, KCNJ10, KCTD20, KCTD3, KDELR2, KDELR3, KDM1B, KDM2A, KIF7, KIFAP3, KLC2, KLF3, KLHDC3, KLHL11, KLHL20, KLHL24, KLHL26, KLHL27, KLHL6, KLK8, KPNA6, KRT18, L3HYPDH, LAMA3, LAMB3, LAPTM5, LARP4, LINS1, LITAF, LLGL1, LMNA, LMNB1, LRIG3, LRRC42, LSP1, LTV1, LY9, MACF1, MAFB, MAGED2, MAGEF1, MAGT1, MAK16, MAP3K6, MAP4K4, MAPK6, MAPKBP1, MATCAP2, MAU2, MBNL1, MET, MGA, MGRN1, MGST1, MID1IP1, MIER1, MLH1, MLPH, MLX, MMP1, MMP11, MMP2, MOB1A, MOB3A, MPC1, MPRIP, MRPL19, MRPL43, MSANTD4, MSH3, MST1R, MT-CO3, MTCH1, MTCL2, MTMR6, MTREX, MTX1, MX1, MYCBP, MYH9, MYL12B, MYL6, MYLIP, MYO10, MYO1B, MYO1C, MYO1D, NAIP, NAPA, NBPF26, NCAPD2, NCAPD3, NCEH1, NDUFC2, NDUFS5, NECAP2, NELFE, NEMF, NET1, NF1, NFE2L1, NKG7, NNMT, NOB1, NOL9, NOMO2, NOP16, NRDC, NSUN4, NT5E, NUCLEOLIN, NUDT12, NUDT22, NUP107, NUP98, OGFR, OLFML1, OPN3, ORAI3, ORC2, ORC5, OSBPL2, OSGIN2, OSTF1, P3H4, P4HB, PACSIN2, PAFAH1B2, PAICS, PAIP1, PARN, PARP12, PARP3, PBK, PC, PCED1B, PCYOX1, PDCD6, PDGFRB, PDZK1IP1, PEA15, PHLDA1, PIAS1, PIAS3, PICK1, PIEZO1, PIGT, PIGU, PIKFYVE, PIP4K2B, PITHD1, PITPNB, PLAA, PLCB2, PLCG2, PLEC, PLEKHG4, PLK2, PLOD1, PLOD2, PLXNA3, PLXNA4, PLXNB2, PMPCA, PNP, POLR1A, POLR2B, POLR2C, PPARD, PPIL4, PPL, PPP1CC, PPP1R21, PPP1R9B, PPP2R2A, PPP2R5C, PPP2R5D, PPP4C, PREX1, PRKDC, PRMT1, PRPF3, PRPF31, PRPF40A, PRPF8, PRPS2, PRR14L, PRRC2C, PSEN1, PSMA5, PSMB2, PSMD6, PSMD8, PSME1, PTK7, PTPA, PTPN13, PTPN23, PTPRC, RAB1B, RAD50, RAPGEF6, RARS1, RASA3, RBBP4, RBBP7, RBL2, RBMX, RCOR1, RENBP, RHOBTB1, RHOBTB3, RIT1, RMC1, RNASEH2B, RNASEH2C, ROCK1, RPL13A, RPL15, RPL17, RPL19, RPL26, RPL3, RPL34, RPL37, RPL5, RPL7, RPL7A, RPN2, RPP21, RPS11, RPS17, RPS2, RPS26, RPS29, RRAGC, RRM1, RRN3, RSBN1, RSRP1, S100A16, S100A8, SAMD8, SAMD9, SATB1, SBF1, SCLT1, SCNN1A, SDAD1, SDS, SEC23A, SEC61A1, SERPINH1, SETX, SF3B3, SF3B5, SF3B6, SH2D3C, SH3BP1, SHQ1, SIN3B, SIPA1L1, SLA, SLC23A2, SLC25A3, SLC26A6, SLC30A6, SMARCAD1, SMARCB1, SMARCE1, SMC4, SMC5, SMC6, SNAPC1, SNRNP200, SNRNP40, SNRPD3, SNX19, SNX4, SP140L, SPATA13, SPATC1L, SPCS2, SPEG, SPG11, SPG21, SPOP, SPP1, SPRED2, SPRYD3, SPTLC2, SRP68, SRRD, SSR4, ST3GAL1, STARD13, STARD7, STAT1, STAT2, STAT3, STAT6, STK24, STK39, STOM, STRIP2, SUGT1, SUN2, SURF4, SVIL, SYMPK, SYNCRIP, SYNPO2, SYNRG, TATDN1, TBP, TBX15, TCF12, TDG, TDO2, TDRD7, TENT4B, TENT5A, TEP1, TGFB3, TGS1, THOC3, TIA1, TIMMDC1, TIPARP, TKT, TM9SF3, TMBIM6, TMEM209, TNC, TNFAIP2, TNFSF10, TNS2, TOB1, TOMM70, TOR3A, TP53, TRABD, TRAM1, TRAPPC2B, TRIM33, TRPC4AP, TRRAP, TSG101, TSPAN1, TTC31, TTL, TTLL12, TUBA1C, TUBB, TUBB3, TUBGCP2, TUSC3, TUT4, TXLNA, U2AF2, UBE2N, UBE3A, UBR2, UBR7, UBXN6, UGCG, UGGT2, UNC119, UNC119B, UNC13D, UNC93B1, USO1, USP11, USP32, USP7, USP8, UTP20, VAC14, VIM, VPS13C, VPS37A, VPS37B, VPS39, VPS41, VPS4B, VPS53, VWA8, WDFY4, WDR11, WDR24, WDR36, WDR6, XRN1, YARS1, YBX3, YME1L1, YTHDC1, YTHDF2, YY1AP1, ZBED6, ZBTB11, ZC2HC1A, ZC3H18, ZFYVE16, ZMIZ2, ZMYM1, ZMYM2, ZMYM4, ZMYND11, ZNF117, ZNF12, ZNF138, ZNF195, ZNF254, ZNF32, ZNF394, ZNF432, ZNF473, ZNF486, ZNF506, ZNF583, ZNF675, ZNF680, ZNF697, ZNF724, ZSCAN25, ZYX
